Paper: PMC5835910
Source: Rummagene, which extracts columns of genes from supplementary tables. Genes are given as human symbols even where the study used another organism, and not in the table's order.

Column: ol-15-04-4365.nxml--Gene_name
Caption: with a median of 5, including SNVs (59–86%) and small deletions (10–14%; Fig. 2; **Table IV**)  Dynamic detection of tumor tissue DNA and serial plasma circulating tumor DNA driver mutations in 11 patients with colorectal cancerERBB2APCTP53ERBB4KRASMLH3KMT2DPIK3CAPTENCTNNB1BRCA2FZR1SLIT1CYP19A1KMT2BARID1AAKAP9EPCAMRB1SMAD4FBXW7CDH1ATMSMAD2UGT1A1ATICMSH6CREBBPPTCH1PTPRKTYMP
Genes (85): MET XRCC1 AKAP9 RB1 CHEK2 MTHFR PMS2 POLD1 CREBBP KMT2D C8orf34 MRE11 PTPRK ATIC KMT2C RAD51C SMAD4 MLH3 CBR3 RAD50 MSH5 ATM PTEN SOD2 CYP2D6 GREM1 BMPR1A BRCA1 SMAD2 EPCAM MSH2 POLE KRAS NRAS STK11 CYP19A1 TP53 TYMS EGFR ARID1A ABCB1 APC AKT1 BRAF CDA AXIN2 BRCA2 XPC CDH1 NBN TOP2A PALB2 UGT1A1 UMPS RAD51D MSH3 BARD1 RSPO3 MUTYH EIF3E HRAS RRM1 BRIP1 NF1 SLIT1 TRRAP GSTP1 DPYD STMN1 TUBB3 RSPO2 ERCC1 TYMP MTRR PTCH1 CTNNB1 FBXW7 MLH1 ERBB2 KDR PMS1 PIK3CA BUB1 MSH6 ERBB4

Column: ol-15-04-4365.nxml--Gene
Genes (31): MLH3 APC ERBB2 CREBBP UGT1A1 AKAP9 ATM CDH1 FBXW7 ATIC RB1 KRAS PTEN CTNNB1 TYMP FZR1 MSH6 PTCH1 ERBB4 EPCAM PIK3CA ARID1A SLIT1 PTPRK TP53 KMT2B SMAD2 CYP19A1 BRCA2 SMAD4 KMT2D
